Paper: PMC8484507 (part 2 of 2)
Gene lists read by software from the paper's tables and supplementary files (Rummagene). Names were converted to human gene symbols, whatever the organism studied; row order is not kept.

Column: mmc4.xlsx-Table_S3-Unnamed_2
Caption: false discovery rate (FDR) of ≤0.1% and log fold change of 2 (Figure 3A; **Table S3**)  Table S3. List of differentially expressed genes, related to Figure 3
Genes (2309): A1BG, A1CF, A2ML1, AACS, AADAC, AADACL2, AADAT, ABCA13, ABCA2, ABCA3, ABCA6, ABCA8, ABCB11, ABCC8, ABCD2, ABCG5, ABCG8, ABI3BP, ABO, ACHE, ACKR1, ACKR3, ACOT12, ACSBG1, ACSM2A, ACSM2B, ACSM5, ACSS2, ACSS3, ACTL8, ACY3, ADA, ADAD2, ADAM11, ADAM19, ADAM28, ADAMDEC1, ADAMTS9, ADAP1, ADCY1, ADCY8, ADCYAP1, ADD2, ADGRB1, ADGRE1, ADGRE3, ADGRG2, ADGRG7, ADGRV1, ADH1B, ADH4, ADIPOQ, ADIRF, ADORA2A, ADPRHL1, ADRA1A, ADRB2, ADSS1, AFF2, AFM, AGTR1, AGTR2, AGXT, AGXT2, AHNAK2, AHSG, AIF1L, AIM2, AIRE, AK4, AK5, AKR1B10, AKR1C4, AKR1D1, AKT3, ALB, ALDH1A1, ALDH8A1, ALDOB, ALKAL1, ALKAL2, ALLC, ALOX15B, ALPG, ALPI, ALPK2, ALPL, AMBP, AMDHD1, AMH, AMPD1, AMPH, AMTN, AMY1C, ANGPT1, ANGPTL3, ANKRD18A, ANKRD18B, ANKRD29, ANKRD30B, ANKRD35, ANKRD44, ANKRD55, ANKRD63, ANO4, ANO7, ANTXRL, AOAH, AOC1, AP3B2, APCS, APLN, APOA1, APOA2, APOA5, APOB, APOBEC3H, APOC3, APOD, APOF, APOH, APOL3, AQP12A, AQP12B, AQP3, AQP5, AQP6, AQP7, AQP9, ARFGEF3, ARG1, ARHGAP15, ARHGAP26, ARHGAP32, ARHGAP39, ARHGAP40, ARHGEF16, ARHGEF4, ARL14, ARMC12, ARRDC5, ART1, ART4, ART5, ARTN, ARVCF, ARX, ASCL1, ASCL2, ASCL3, ASCL4, ASGR1, ASGR2, ASS1, ASTN2, ATAD3C, ATG9B, ATP13A5, ATP1A3, ATP1A4, ATP2B2, ATP2B3, ATP2C2, ATP4A, ATP4B, ATP6V0A4, ATP6V0E2, ATP6V1B1, ATP8A2, ATP8B4, ATXN3L, AVPR1B, B3GALT1, B3GNT3, B3GNT7, B4GALNT2, B4GALNT4, BAAT, BAG1, BAIAP2, BAMBI, BARHL2, BARX2, BATF, BCAR3, BCAT1, BCL11B, BCL2A1, BCL2L14, BEND4, BHLHE22, BICDL2, BIK, BIN2, BIRC3, BLK, BMAL2, BMP10, BMP2, BMP2K, BMX, BNIP5, BNIPL, BPIFB4, BRINP2, BRME1, BRSK1, BSND, BTBD16, BTG1, BTLA, BTN2A2, BTN3A1, BTN3A3, BTNL8, C10orf105, C10orf90, C11orf16, C11orf52, C14orf180, C16orf96, C19orf33, C1QL1, C1QL4, C1QTNF1, C1QTNF8, C1S, C1orf116, C1orf210, C2CD4A, C2CD4C, C3orf22, C4BPA, C4BPB, C4orf50, C4orf54, C6, C6orf118, C6orf132, C6orf15, C8A, C8B, C9, CA10, CA4, CA5A, CA9, CABP4, CACNA1A, CACNA1B, CACNA1D, CACNA2D1, CACNA2D2, CACNG4, CACNG5, CADM2, CADM3, CADPS2, CALB2, CALCA, CALCB, CALHM1, CALHM3, CALHM6, CALML3, CALML6, CALN1, CALY, CAMK1G, CAMK2B, CAMK2D, CAMP, CAPN13, CAPN6, CAPNS2, CAPSL, CAPZA3, CARD11, CARD14, CARD16, CASKIN1, CASP10, CASR, CATSPERB, CAV1, CBARP, CBLN2, CCDC141, CCDC177, CCDC194, CCDC3, CCDC33, CCDC50, CCDC69, CCDC70, CCDC74A, CCDC74B, CCDC80, CCL11, CCL14, CCL16, CCL20, CCL25, CCL4, CCL5, CCL7, CCL8, CCND2, CCNE1, CCNO, CCNP, CCR1, CCR2, CCR4, CCR5, CCR6, CCR7, CCR8, CD163, CD177, CD180, CD19, CD1C, CD2, CD200, CD200R1L, CD209, CD22, CD244, CD247, CD274, CD300E, CD36, CD37, CD38, CD3D, CD3E, CD3G, CD40LG, CD48, CD5, CD53, CD6, CD69, CD70, CD74, CD79A, CD80, CD84, CD86, CD8B2, CD96, CDA, CDC20B, CDC42EP3, CDC50B, CDH12, CDH15, CDH19, CDH23, CDH26, CDH6, CDHR4, CDIN1, CDKN1C, CDON, CDRT4, CDS1, CDX2, CDY1, CEACAM1, CEACAM16, CEACAM20, CEACAM21, CEACAM4, CEACAM5, CEBPA, CEL, CELF3, CEND1, CEP135, CEP15, CFAP251, CFAP299, CFAP46, CFAP57, CFAP61, CFAP74, CFAP77, CFAP90, CFAP99, CFC1, CFH, CFHR2, CFHR4, CFHR5, CFP, CFTR, CHCHD10, CHD5, CHDH, CHGA, CHMP4C, CHRDL1, CHRDL2, CHRM2, CHRM3, CHRM4, CHRNA10, CHRNA4, CHRNA6, CHRNB2, CHRND, CHRNG, CHST3, CHST8, CIB2, CIDEA, CIDEC, CIITA, CIMIP1, CIMIP2C, CKB, CKMT1A, CKMT1B, CLCN4, CLCNKA, CLCNKB, CLDN8, CLDN9, CLEC12A, CLEC18C, CLEC1A, CLEC2B, CLEC2D, CLEC2L, CLEC4C, CLEC4D, CLEC4E, CLEC6A, CLEC7A, CLEC9A, CLIC2, CLPSL2, CLSTN2, CNFN, CNGA2, CNR1, CNR2, CNTFR, CNTN2, CNTN3, COBL, COL11A2, COL17A1, COL19A1, COL21A1, COL25A1, COL28A1, COL4A4, COL6A5, COL9A1, COL9A3, COMTD1, COX6B2, COXFA4L3, CP, CPA3, CPA4, CPA6, CPB2, CPEB1, CPLX2, CPN1, CPN2, CPNE7, CPS1, CPT1C, CR1, CR1L, CR2, CRABP2, CRACDL, CRACR2B, CRB2, CREB3L1, CREB3L3, CRHBP, CRHR1, CRIP1, CRLF1, CROCC2, CRP, CRTAM, CRYAB, CRYBG1, CRYBG2, CRYM, CSAG1, CSF2RA, CSF2RB, CSF3, CSMD1, CSMD2, CSMD3, CSPG5, CSRP2, CSRP3, CST1, CST6, CSTA, CT45A1, CT45A3, CTAG1A, CTAG1B, CTLA4, CTNNA2, CTNNA3, CTTNBP2, CTXN1, CUX2, CWH43, CXCL1, CXCL10, CXCL11, CXCL13, CXCL6, CXCL8, CXCL9, CXCR4, CXCR5, CXXC5, CXorf49, CXorf51A, CXorf65, CYB5R2, CYP1A2, CYP26A1, CYP26B1, CYP2B6, CYP2C19, CYP2C9, CYP2W1, CYP3A4, CYP3A5, CYP3A7, CYP4A11, CYP4B1, CYP4F12, CYP4F2, CYP4F3, CYP4F8, CYP4X1, CYP4Z1, CYP8B1, CYTH4, CYTIP, DAB1, DACH1, DACH2, DACT2, DAPL1, DAPP1, DAW1, DAZ1, DAZ3, DAZ4, DAZL, DBN1, DBNDD1, DBX2, DCAF12L1, DCAF8L1, DCC, DCDC2, DCLK1, DCX, DDX60L, DEFB1, DEFB124, DEFB4B, DEGS2, DHRS2, DHRS9, DIO3, DIPK1C, DIRAS1, DIRAS2, DISP2, DKK1, DLG2, DLX1, DLX3, DMBT1, DMBX1, DMD, DMKN, DMP1, DMRT1, DMRT2, DMRT3, DMTN, DNAH11, DNAH12, DNAH2, DNAH8, DNAI1, DNAI7, DNAJC22, DNAJC6, DOCK10, DOCK2, DOK5, DOK7, DPEP1, DPEP3, DPF1, DPP10, DPP6, DPRX, DPT, DPYD, DPYSL4, DPYSL5, DRAM1, DRGX, DSC1, DSCAM, DSG3, DSPP, DTHD1, DUOXA1, DUSP10, DUSP29, DUSP9, DYTN, EBI3, ECRG4, EDARADD, EEF1A2, EFEMP1, EFNA2, EFNB3, EFR3B, EGR4, EHF, EIF4E1B, ELAPOR1, ELAVL2, ELAVL3, ELF5, ELFN2, ELMO1, ELOA2, ELOVL2, ELOVL4, ELOVL5, ENAM, ENDOG, ENHO, ENPP2, ENPP6, ENTHD1, ENTPD2, ENTPD8, ENTREP1, ENTREP2, EOMES, EPB41L1, EPHA4, EPHA5, EPHA6, EPHA8, EPHB3, EPHX4, EPN3, EPPIN, EPPK1, EPSTI1, EPYC, ERAP2, ERAS, ERBB4, ERC2, ERFE, ERICH3, ERMN, ERO1B, ERVH48-1, ERVV-1, ESM1, ESPN, ESRRB, ESRRG, ETNK2, ETV1, ETV4, EVC, EVI2B, EVPLL, EXOC3L4, EYA4, F10, F11, F13A1, F13B, F2, F5, F9, FABP1, FABP4, FABP6, FADS6, FAM110C, FAM131C, FAM135B, FAM163A, FAM171A2, FAM177B, FAM47A, FAM47C, FAM9A, FAS, FASLG, FAT2, FATE1, FAXC, FBN2, FBP2, FBXW7, FCAMR, FCAR, FCER2, FCGR2B, FCHO1, FCMR, FCN1, FCRL1, FCRL2, FCRL3, FCRL4, FCRLA, FCRLB, FDCSP, FETUB, FEZ1, FEZF2, FFAR2, FFAR4, FGA, FGB, FGD5, FGF1, FGF10, FGF12, FGF17, FGF2, FGF21, FGF5, FGG, FGL1, FGL2, FHOD3, FIBCD1, FKBP5, FKBP6, FLT3, FMO3, FOLR1, FOXD3, FOXD4, FOXD4L3, FOXE1, FOXE3, FOXG1, FOXI1, FOXI3, FOXJ1, FOXL2, FOXL2NB, FOXN4, FOXQ1, FOXR1, FPR2, FREM3, FRG2, FRG2C, FRK, FRMD4A, FRMPD2, FRMPD3, FSD1, FTCD, FUT3, FUT5, FUT6, FXYD2, FXYD4, FYB1, FZD10, G6PC1, GABBR2, GABRA1, GABRA3, GABRA4, GABRB1, GABRB2, GABRD, GABRG2, GABRG3, GABRQ, GAD1, GAL, GAL3ST2, GAL3ST3, GALNT15, GALNT9, GAMT, GAS2, GAST, GATA3, GATM, GBP1, GBP4, GBP5, GBP7, GC, GCGR, GCKR, GCNT2, GCNT3, GDF2, GFI1, GGT6, GHR, GIMAP2, GIMAP4, GIMAP5, GIPC2, GIPC3, GJA1, GJA3, GJB3, GKN2, GLDN, GLIS1, GLP1R, GLRA3, GLYAT, GLYATL1, GLYATL3, GNLY, GOLGA6D, GOLGA6L1, GOLT1A, GP1BB, GP2, GPD1, GPLD1, GPR12, GPR132, GPR143, GPR149, GPR15, GPR152, GPR15LG, GPR174, GPR25, GPR39, GPR62, GPRC5A, GPRIN2, GPT2, GRAP2, GREM1, GRIK3, GRIK5, GRIN3A, GRK1, GRK3, GRM1, GRM3, GRM7, GRP, GSAP, GSTA1, GSTM4, GSTT2B, GSX1, GSX2, GUCY2F, GYG2, GZMA, GZMB, GZMH, GZMK, H1-1, H4C12, HABP2, HAMP, HAND2, HAO1, HAO2, HAP1, HAS2, HAVCR1, HDAC9, HDC, HEPACAM, HEPHL1, HES2, HES5, HES6, HFE, HHATL, HJV, HLA-B, HLA-DOA, HLA-DOB, HLA-DQA1, HLA-DQB1, HLA-DRA, HLA-DRB1, HLA-DRB5, HLX, HMGCS2, HMSD, HMX3, HNF4A, HOGA1, HOXA1, HOXA11, HOXA13, HOXA2, HOXA3, HOXA4, HOXB1, HOXB13, HOXB3, HOXB4, HOXB5, HOXB6, HOXB7, HOXB8, HOXB9, HOXC10, HOXC11, HOXD1, HOXD3, HOXD4, HP, HPR, HPX, HR, HRG, HRH2, HRH3, HS3ST3B1, HS6ST3, HSD11B2, HSD17B13, HSD3B1, HSF4, HSF5, HSPA12A, HSPA2, HTR2C, HTR4, HTR7, ICAM1, ICAM3, ICAM4, ICAM5, ICOS, IDO1, IDO2, IFI44, IFI44L, IFIH1, IFIT1, IFIT3, IFITM1, IFNA1, IFNA8, IFNAR2-IL10RB, IFNE, IGDCC3, IGF1, IGF2BP1, IGF2BP3, IGFBP1, IGFBPL1, IGFN1, IGLL5, IGSF10, IGSF23, IGSF5, IGSF9B, IKZF1, IKZF3, IL10RA, IL15, IL17RE, IL17REL, IL18R1, IL18RAP, IL1R2, IL1RAPL1, IL1RAPL2, IL21R, IL24, IL2RA, IL2RG, IL40, IL4I1, IL6, IL7R, ILDR2, INAVA, INSL6, INSM1, INSYN2B, IP6K3, IPCEF1, IRAG2, IRAK3, IRF4, IRS4, ISL1, ISLR2, ISM2, ITGA2B, ITGAL, ITGAM, ITIH1, ITIH2, ITIH3, ITIH4, ITK, IVL, IZUMO1R, JAK2, JAK3, JAKMIP3, JCHAIN, JPH4, KANK1, KBTBD11, KBTBD12, KCNA2, KCNA3, KCNB1, KCNE4, KCNE5, KCNF1, KCNG1, KCNG3, KCNH2, KCNH3, KCNH6, KCNIP3, KCNJ1, KCNJ10, KCNJ11, KCNJ12, KCNJ15, KCNJ4, KCNJ6, KCNK16, KCNK17, KCNK18, KCNK9, KCNN1, KCNN3, KCNQ1, KCNQ3, KCNQ4, KCNT1, KCNU1, KCNV1, KCTD8, KEL, KHDC1, KIAA0319, KIAA1549, KIAA2012, KIF12, KIF5A, KIR3DL2, KISS1, KL, KLC3, KLF5, KLHDC7B, KLHDC8A, KLHL1, KLHL33, KLHL38, KLHL5, KLHL6, KLK1, KLK13, KLK14, KLK15, KLK3, KLK4, KLK5, KLRC2, KLRC3, KLRC4, KLRD1, KLRG1, KLRG2, KMO, KNG1, KPNA7, KPRP, KRABD1, KRT1, KRT14, KRT15, KRT23, KRT3, KRT31, KRT32, KRT33A, KRT33B, KRT34, KRT35, KRT37, KRT38, KRT4, KRT7, KRT75, KRT80, KRT84, KRT9, KRTAP10-1, KRTAP10-10, KRTAP10-11, KRTAP10-12, KRTAP10-3, KRTAP10-4, KRTAP10-5, KRTAP10-6, KRTAP10-7, KRTAP10-8, KRTAP10-9, KRTAP12-1, KRTAP12-2, KRTAP12-3, KRTAP12-4, KRTAP3-3, KRTAP4-1, KRTAP5-10, KRTAP5-11, KRTAP5-4, KRTAP9-1, L1TD1, LAMA3, LAMB4, LAMC3, LAMP3, LAPTM5, LAX1, LBP, LBX1, LCE2B, LCN15, LCN8, LCN9, LCP1, LECT2, LEFTY2, LEMD1, LEP, LGALS7, LGALS7B, LGALS9, LGALS9B, LGALS9C, LGI3, LGR5, LHFPL5, LHX2, LHX8, LHX9, LILRA2, LILRB1, LIN28B, LIN7A, LINGO2, LIPC, LKAAEAR1, LMO3, LMO4, LOC112267897, LOC441239, LORICRIN, LPAR6, LPL, LPO, LPXN, LRCOL1, LRFN2, LRP1B, LRP8, LRRC10B, LRRC14B, LRRC18, LRRC31, LRRC38, LRRC4B, LRRC52, LRRC55, LRRTM3, LRRTM4, LSAMP, LTA, LTB, LTC4S, LTF, LURAP1, LY6G6C, LY6G6F-LY6G6D, LY6H, LY9, LY96, LYPD6, LYVE1, LYZ, LZTS3, MAB21L1, MAB21L2, MAB21L3, MAB21L4, MACROD1, MAG, MAGEA1, MAGEA10, MAGEA11, MAGEA12, MAGEA2, MAGEA2B, MAGEA3, MAGEA4, MAGEA6, MAGEA9B, MAGEB1, MAGEB10, MAGEB2, MAGEC1, MAJIN, MAML2, MAP3K15, MAP3K7CL, MAPK10, MAPK15, MAPK4, MARCHF11, MARK1, MARVELD3, MAS1, MAST1, MAT1A, MBL2, MC4R, MCIDAS, MCOLN3, MCTP2, MDFIC, MDGA1, MDK, ME1, MEDAG, MEFV, MEGF10, MEI1, MEIOB, MEIOC, MEIS2, MEOX1, MESP1, MFSD6L, MGAT3, MGAT4C, MGAT5B, MICA, MICB, MISP, MKX, MLC1, MLLT3, MLXIPL, MMD, MMP10, MMP13, MMP17, MMP3, MN1, MNDA, MNX1, MOBP, MOG, MOGAT2, MORN5, MOXD1, MPPED1, MREG, MROH2A, MROH2B, MROH7, MROH9, MS4A1, MSI1, MSMB, MT1A, MT1B, MT1F, MT1G, MT1H, MT1X, MT3, MTNR1A, MUC1, MUC19, MUC2, MUC20, MUC21, MUC3A, MUC5AC, MUC6, MYBPC1, MYBPC2, MYBPH, MYEOV, MYH14, MYL2, MYL7, MYLK2, MYLK3, MYMK, MYO15A, MYO18B, MYO1G, MYOD1, MYOM2, MYOT, MYOZ2, MYRIP, MZB1, NAALADL1, NBPF4, NBPF6, NCAM2, NCAPD2, NCCRP1, NCEH1, NCF1, NCF4, NCOA3, NCR1, NDST4, NECAB3, NECTIN4, NEDD1, NEFL, NEFM, NELL2, NEU4, NEURL3, NEUROD1, NEUROG2, NFKBIZ, NGB, NGFR, NHERF2, NIBAN3, NKAIN3, NKAIN4, NKAPL, NKD1, NKG7, NKPD1, NKX2-1, NKX2-2, NKX2-3, NKX2-5, NLGN4Y, NLRP13, NLRP2, NLRP5, NLRP7, NLRP8, NME8, NMU, NMUR1, NOBOX, NOL3, NOL4, NOS2, NOTUM, NOXA1, NPAP1, NPAS3, NPFFR2, NPHS1, NPL, NPM2, NPTX1, NPW, NPY, NPY4R, NPY5R, NR1H4, NR5A1, NR5A2, NRG4, NRGN, NRN1, NRTN, NRXN1, NRXN2, NT5C1B-RDH14, NTMT2, NTN1, NTNG1, NTNG2, NTRK2, NTSR2, NUGGC, NUP93, NWD1, NXPH4, NYAP2, NYNRIN, OAS2, OASL, OCA2, OCLN, ODAD2, ODAD3, OGDHL, OIT3, OLFM1, ONECUT2, OR10K1, OR10K2, OR10T2, OR13G1, OR13H1, OR14A16, OR1C1, OR1J1, OR1N1, OR1N2, OR2AT4, OR2G6, OR2L13, OR2L2, OR2L3, OR2T10, OR2T11, OR2T2, OR2T27, OR2T29, OR2T3, OR2T34, OR2T35, OR2T5, OR2V1, OR2W3, OR3A2, OR4F17, OR51B2, OR51B6, OR51I1, OR51M1, OR51Q1, OR52E4, OR52E6, OR52E8, OR52L1, OR56A5, OR5B21, OR5H2, OR5M11, OR6F1, OR6K6, OR6N1, ORM1, ORM2, OSTN, OTC, OTOG, OTOGL, OTOP1, OTX2, OVOL1, P2RX5, P2RY10, P2RY2, P2RY8, PABPC1L2A, PABPC1L2B, PADI3, PAH, PAK3, PAK5, PAPPA2, PARD3B, PARM1, PARP14, PARP15, PASK, PAX3, PAX9, PCDH11X, PCDH11Y, PCDHA2, PCDHB2, PCDHB6, PCDHB7, PCP4, PCSK1N, PCSK2, PCSK6, PDCD1LG2, PDE1A, PDE3B, PDE4B, PDE4C, PDE4DIP, PDE7A, PDGFRA, PDIA2, PDZD7, PDZRN4, PEBP4, PEG3, PELI1, PELI2, PEMT, PERM1, PF4, PF4V1, PFKP, PFN2, PGA3, PGA4, PGA5, PGC, PGLYRP2, PGLYRP3, PGLYRP4, PHACTR3, PHGDH, PHLDA2, PIK3C2G, PIK3CG, PIPOX, PIRT, PITPNM2, PITPNM3, PIWIL1, PIWIL4, PKD2L1, PKD2L2, PKDCC, PKHD1, PKHD1L1, PLA2G12B, PLA2G2A, PLA2G2D, PLA2G4A, PLA2G4C, PLA2G4D, PLA2G4F, PLAAT1, PLCB4, PLCZ1, PLD6, PLEK, PLEKHD1, PLEKHG1, PLEKHG4B, PLEKHH1, PLEKHS1, PLG, PLIN1, PLN, PLPP1, PLPPR1, PLXNA2, PNMA5, PNMA6A, PNMA8A, PNMT, PNOC, PNPLA1, PON1, POPDC1, POTEB, POTEB2, POTEB3, POTEC, POTED, POTEE, POTEF, POTEG, POTEH, POTEI, POTEJ, POTEM, POU2F3, POU3F3, POU6F2, PPARGC1B, PPBP, PPDPFL, PPFIBP2, PPIAL4E, PPIAL4H, PPL, PPM1H, PPP1R14C, PPP1R14D, PPP1R1B, PPP1R27, PPP1R3A, PRAC1, PRAC2, PRAMEF11, PRAMEF12, PRAMEF14, PRAMEF19, PRAMEF2, PRAMEF20, PRAMEF26, PRAMEF4, PRAMEF5, PRAMEF6, PRAMEF7, PRAMEF8, PRAMEF9, PRB1, PRB2, PRB3, PRB4, PRDM1, PRDM14, PRDM16, PRDM6, PRDM8, PRF1, PRIMA1, PRKAA2, PRKAR1B, PRKCB, PRKCQ, PRODH2, PRPH, PRR15L, PRR18, PRR19, PRR27, PRR32, PRR36, PRR5L, PRR7, PRSS1, PRSS12, PRSS16, PRSS2, PRSS21, PRSS36, PRSS55, PSD2, PSG1, PSG11, PSG2, PSG4, PSG5, PSG6, PSG7, PSG9, PSMB11, PSMB9, PSTPIP2, PTGER4, PTGES3L-AARSD1, PTGIR, PTGS2, PTK6, PTK7, PTMS, PTPN12, PTPN14, PTPN18, PTPN22, PTPRC, PTPRM, PTPRR, PTPRT, PTPRU, PTPRZ1, PXYLP1, PYDC1, PYHIN1, PZP, QPRT, QRFPR, RAB17, RAB37, RAB39A, RAB3C, RAB6B, RAET1L, RAI14, RALYL, RASAL1, RASGEF1B, RASGEF1C, RASGRF1, RASGRP2, RBBP8NL, RBFOX1, RBM24, RBMY1D, RBP4, RBPMS2, RCOR2, RDH16, REDIC1, REEP2, REG4, REM1, REN, RERG, RERGL, RET, RFTN1, RGL3, RGS1, RGS13, RGS16, RGS22, RGS7, RGS9, RGS9BP, RHCG, RHEX, RHOF, RHOXF2B, RIMS1, RIMS4, RIN1, RIPOR2, RIPPLY2, RIPPLY3, RNASE3, RND2, RNF103-CHMP3, RNF133, RNF148, RNF150, RNF157, RNF182, RNF183, RNF223, RNF43, ROBO1, ROBO2, ROS1, RPL39L, RRAD, RSPH1, RSPO3, RSPO4, RTBDN, RTN4R, RTN4RL2, RTP3, RUBCNL, RUFY4, S100A1, S100A14, S100A7, S100A7A, S100A9, S1PR3, S1PR4, S1PR5, SAA1, SAA2, SAA4, SACK1A, SACK1C, SACK1G, SALL3, SAMD15, SAMD5, SAMD9, SAMD9L, SAMSN1, SAPCD2, SBSN, SCEL, SCG2, SCGB1D2, SCGB1D4, SCGB2A1, SCML4, SCNN1A, SCNN1G, SCRG1, SCRT1, SCRT2, SCUBE2, SCX, SDK1, SEC14L6, SELE, SELENOV, SELL, SELP, SEPTIN5, SERINC2, SERPINA1, SERPINA10, SERPINA11, SERPINA3, SERPINA4, SERPINA6, SERPINA7, SERPINB2, SERPINB7, SERPINC1, SERPINE2, SERPINF1, SERPINF2, SEZ6, SEZ6L, SFRP2, SFRP5, SFTA2, SFTPA1, SFTPA2, SFTPB, SFTPC, SFTPD, SGCZ, SGK1, SGK3, SH2D1A, SH2D1B, SH3GL2, SH3GL3, SH3RF2, SHANK2, SHCBP1L, SHH, SHISA8, SHISA9, SHOX2, SIDT1, SIGLEC12, SIGLEC15, SIGLEC6, SIM1, SIM2, SIRPG, SIT1, SIX3, SIX6, SKOR2, SLA, SLAMF1, SLAMF6, SLAMF7, SLAMF8, SLC10A4, SLC12A3, SLC13A5, SLC14A1, SLC15A1, SLC15A5, SLC16A11, SLC17A2, SLC17A4, SLC17A8, SLC18A3, SLC1A2, SLC1A3, SLC22A10, SLC22A12, SLC22A16, SLC22A25, SLC22A3, SLC22A31, SLC25A21, SLC25A4, SLC26A5, SLC28A1, SLC2A2, SLC2A7, SLC30A10, SLC30A8, SLC34A2, SLC35F3, SLC38A8, SLC39A2, SLC45A3, SLC46A1, SLC46A2, SLC47A1, SLC4A9, SLC51A, SLC5A1, SLC5A12, SLC5A5, SLC60A1, SLC6A11, SLC6A2, SLC6A4, SLC7A2, SLC8A3, SLC9A2, SLC9A3, SLC9A9, SLCO1A2, SLCO1B1, SLCO1B3, SLCO1B3-SLCO1B7, SLCO4A1, SLFN12L, SLFN14, SLITRK2, SLITRK5, SLPI, SMAP2, SMCO2, SMIM10, SMIM17, SMIM22, SMIM24, SMTNL2, SNAP25, SNCB, SNORC, SNTA1, SNX18, SNX31, SOBP, SOFU1, SOHLH2, SOST, SOWAHA, SOX1, SOX12, SOX14, SOX21, SOX6, SOX7, SOX8, SP140, SP8, SPATA21, SPATA31D3, SPATA4, SPDEF, SPDYE17, SPHKAP, SPIB, SPINK6, SPINT3, SPIRE2, SPMAP2, SPMIP5, SPOCK1, SPP2, SPPL2C, SPRR2A, SPRR2E, SPRR2F, SPSB4, SPTA1, SPTBN2, SPTBN5, SRCIN1, SRGN, SRPK3, SRRM3, SRY, SSPN, SSTR2, SSTR5, SSX1, SSX2, ST6GAL1, ST6GALNAC1, ST8SIA1, ST8SIA2, ST8SIA4, ST8SIA5, STAC2, STAMBPL1, STAP1, STEAP4, STRA8, STRC, STX1B, SUCNR1, SULT1B1, SULT2A1, SULT4A1, SUSD5, SVOPL, SYCE1, SYCE1L, SYCP2, SYN1, SYN2, SYNPO2, SYT1, SYT10, SYT13, SYT15B, SYT4, SYT5, SYT7, TACSTD2, TAFA4, TAFA5, TAS2R19, TAS2R41, TAS2R60, TASL, TAT, TBATA, TBC1D26, TBC1D28, TBC1D3, TBC1D3F, TBC1D3G, TBC1D3K, TBX20, TBX21, TBX3, TBX4, TBXT, TC2N, TCEAL5, TCF21, TCF24, TCIM, TCL1A, TCP11, TDO2, TDRD12, TEKT2, TENM1, TENM2, TESPA1, TET1, TEX101, TEX28, TEX35, TF, TFAP2B, TFAP2C, TFCP2L1, TFDP3, TFEC, TGFB2, TGM4, THEM6, THEMIS, THSD7B, TIFAB, TIGIT, TIMD4, TKTL1, TLCD3B, TLE2, TLL2, TLR1, TLR10, TLR5, TLR6, TLR8, TLX1, TLX3, TM4SF4, TM4SF5, TMC4, TMEFF1, TMEM119, TMEM125, TMEM130, TMEM132D, TMEM150C, TMEM156, TMEM171, TMEM178B, TMEM179, TMEM184A, TMEM191B, TMEM191C, TMEM213, TMEM265, TMEM38A, TMEM52, TMEM61, TMEM63C, TMEM71, TMEM74, TMIE, TMPRSS11A, TMPRSS11E, TMPRSS13, TMSB15A, TNF, TNFAIP2, TNFAIP3, TNFRSF11A, TNFRSF11B, TNFRSF13B, TNFRSF17, TNFRSF19, TNFRSF9, TNFSF10, TNFSF18, TNFSF8, TNMD, TNNT1, TNNT3, TOR4A, TOX, TOX2, TP53AIP1, TPD52L1, TPO, TPPP, TPPP3, TPSAB1, TPSB2, TPSD1, TPTE, TPTE2, TRAF1, TRARG1, TRAT1, TRDN, TRH, TRIM10, TRIM15, TRIM22, TRIM43, TRIM43B, TRIM48, TRIM49, TRIM49B, TRIM49C, TRIM49D1, TRIM49D2, TRIM58, TRIM64, TRIM64B, TRIM69, TRIM71, TRIM72, TRIM73, TRIM74, TRIM77, TRMT9B, TRNP1, TRPC4, TRPC6, TRPM5, TRPM8, TSHZ2, TSKS, TSPAN1, TSPEAR, TSPY2, TSPY3, TSPYL5, TTC29, TTC39A, TTLL6, TTR, TUBAL3, TUBB3, TUBB4A, TULP3, TXK, TXLNB, TYMP, TYRO3, UBASH3A, UBASH3B, UBD, UBE2QL1, UBE2U, UBQLN3, UCN3, UGT1A9, UGT2A1, UGT2A2, UGT2B10, UGT2B11, UGT2B15, UGT2B4, UGT2B7, ULBP3, UMOD, UNC13A, UNC13C, UNC5C, UNC5D, UNC79, UNC93A, UPB1, UPK1B, UROC1, USH1C, USH1G, USH2A, USP17L11, USP17L13, USP17L15, USP18, USP2, USP26, USP43, USP9Y, UTS2B, VASH2, VAV3, VCAM1, VCX3A, VCX3B, VEPH1, VIPR1, VIT, VNN1, VNN2, VRTN, VSIG8, VSNL1, VSTM2B, VSTM2L, VTCN1, VTN, VWA3A, VWA5B2, VWC2, WDFY4, WDR64, WDR93, WFDC2, WFIKKN1, WFIKKN2, WIF1, WIPI1, WNT1, WNT10B, WNT3, WNT5A, WNT6, WNT7A, WNT9A, XAGE1B, XCL1, XCL2, XCR1, XKR4, YBX2, ZAR1, ZBP1, ZBTB16, ZBTB8B, ZC3H12D, ZDHHC11, ZDHHC11B, ZDHHC22, ZFHX3, ZFP57, ZFR2, ZIM2, ZNF185, ZNF208, ZNF334, ZNF492, ZNF534, ZNF536, ZNF541, ZNF560, ZNF676, ZNF704, ZNF705A, ZNF716, ZNF728, ZNF729, ZNF80, ZNF831, ZNF98, ZP4

Column: mmc3.xlsx-Table_S2-Unnamed_1
Caption: were determined by whole-exome sequencing with blood-derived DNA samples. See also Figure S3 and **Table S2**  Table S2. List of germline variants, related to Figure 2
Genes (31): APC, APOB, ATP7B, BRCA1, BRCA2, CACNA1S, CHEK2, DSC2, DSP, EGFR, FBN1, GATA2, KCNQ1, LDLR, MLH1, MSH2, MUTYH, MYBPC3, MYH11, MYH7, PKP2, PMS2, RET, RYR1, RYR2, SCN5A, SDHB, SMAD3, TGFBR2, TSC1, TSC2
